Source: Rummagene, which extracts columns of genes from supplementary tables. Genes are given as human symbols even where the study used another organism, and not in the table's order.

Genes (5): FGF23 FGF21 FGF19 FGFR1 FGFR4
Column: mmc1.pdf-0-Gene

Paper: PMC12723164
